Paper: PMC11011074
Source: Rummagene, which extracts columns of genes from supplementary tables. Genes are given as human symbols even where the study used another organism, and not in the table's order.

Column: animals-14-00999.nxml-Table_2-Genes
Genes (14): ATP5F1A, COX4I1, FABP4, FASN, IL6, LIPE, LPL, PNPLA2, PPARG, SCD, SDHA, TFAM, UCP3, UQCRC2
